Paper: PMC12514819
Gene lists read by software from the paper's tables and supplementary files (Rummagene). Names were converted to human gene symbols, whatever the organism studied; row order is not kept.

Column: 12951_2025_3772_MOESM1_ESM.docx-2-RRAGC
Genes (10): CD63 CD9 LGALS3 MIOS PDGFRB PTGFRN RNF152 RRAGD TFEB TRIM21
